Paper: PMC12883999
Gene lists read by software from the paper's tables and supplementary files (Rummagene). Names were converted to human gene symbols, whatever the organism studied; row order is not kept.

Column: JEV2-15-e70213.nxml-TABLE_1-Name; JEV2-15-e70213.nxml-TABLE_3-Name; JEV2-15-e70213-s003.docx-1-Protein_name; JEV2-15-e70213-s002.xlsx-PB-group
Genes (15): ITGB3 CD55 ITGB1 CD38 PECAM1 CD59 F11R CD9 CD274 CD63 CD81 BSG CD44 CD36 CD8A

Column: JEV2-15-e70213-s003.docx-4-Protein_ID
Genes (10): ITGB3 C5AR1 CD81 BSG ITGA2B CD36 HLA-B ITGB1 CD59 PECAM1
